Source: Rummagene, which extracts columns of genes from supplementary tables. Genes are given as human symbols even where the study used another organism, and not in the table's order.

Genes (641): AARS1, AARS2, AASS, ABAT, ABCB7, ABCB8, ABCD1, ABCD3, ABCE1, ABCF2, ACAA1, ACAA2, ACACB, ACAD8, ACAD9, ACADL, ACADM, ACADS, ACADSB, ACADVL, ACAT1, ACLY, ACO2, ACOT2, ACOT8, ACOT9, ACSF3, ACSL1, ACSL3, ACSL4, ACSL5, ACSL6, ACSM1, ACSS1, ADHFE1, AFG3L2, AGMAT, AGXT, AGXT2, AIFM1, AIFM2, AK2, AK3, AKAP1, AKR1C1, AKR7A2, ALAS1, ALAS2, ALDH18A1, ALDH1A3, ALDH1B1, ALDH1L1, ALDH2, ALDH3A2, ALDH4A1, ALDH5A1, ALDH6A1, ALDH9A1, AMT, ARAF, ARG2, ASMTL, ASS1, ATIC, ATP5F1A, ATP5F1B, ATP5F1C, ATP5F1D, ATP5F1E, ATP5MC1, ATP5MC2, ATP5MC3, ATP5ME, ATP5MG, ATP5MJ, ATP5PB, ATP5PD, ATP5PF, ATP6V1E1, ATP7B, ATPAF2, AUH, BAD, BAX, BCAT1, BCAT2, BCKDHB, BCKDK, BCL2, BCL2L1, BCL2L13, BCS1L, BDH1, BID, BNIP3, BRCA1, C1QBP, CAD, CARS2, CASP8, CAT, CBR4, CCS, CCT2, CCT3, CCT4, CCT5, CCT6A, CCT7, CDS2, CHCHD2, CHCHD3, CHKB, CKMT2, CLN3, CLPP, CLPX, CLUH, CMC4, CMPK1, COQ2, COQ5, COQ6, COQ7, COX10, COX11, COX15, COX17, COX18, COX4I1, COX4I2, COX5A, COX5B, COX6A1, COX6A2, COX6B1, COX6C, COX7A2, COX7A2L, COX7B, COX7C, COX8A, COXFA4, COXFA4L2, CPOX, CPS1, CPT1A, CPT1C, CPT2, CRAT, CS, CYB5A, CYB5R3, CYBA, CYBB, CYC1, CYCS, CYP11A1, CYP11B1, CYP11B2, CYP27A1, D2HGDH, DAP3, DARS1, DARS2, DBT, DCXR, DDAH1, DDX18, DDX28, DECR1, DGUOK, DHODH, DHRS1, DHRS2, DHTKD1, DIABLO, DIMT1, DLAT, DLD, DLST, DMAC2L, DMGDH, DMPK, DNAJA2, DNAJA3, DNAJC30, DNM1L, DUS1L, DUT, EARS2, ECH1, ECHS1, ECI1, EEFSEC, EIF5B, EPRS1, ERAL1, ESR2, ETFA, ETFB, ETFDH, ETHE1, FARS2, FARSA, FASN, FASTK, FDX1, FDXR, FECH, FH, FPGS, FTMT, FXN, GARS1, GART, GATB, GATD3, GATM, GCAT, GCDH, GCH1, GCK, GCSH, GDAP1, GFM1, GFM2, GHITM, GK, GK2, GLRX2, GLRX3, GLS, GLS2, GLUD1, GLUD2, GLYAT, GMPS, GOT1, GOT2, GPAM, GPD2, GPI, GPT, GPT2, GPX4, GRPEL1, GSR, GSTK1, GSTO1, GSTZ1, GTPBP3, GUF1, HADH, HADHA, HADHB, HAGH, HAO2, HARS2, HAX1, HCCS, HCLS1, HDHD3, HIBADH, HK1, HK2, HLCS, HMGCL, HMGCS1, HMGCS2, HSCB, HSD17B10, HSD17B4, HSD3B2, HSPA9, HSPD1, HSPE1, HTRA2, HTT, IARS1, IARS2, IBA57, IDH1, IDH2, IDH3A, IDH3B, IDH3G, IMMP1L, IMMP2L, IMMT, ISCU, ISOC2, IVD, KARS1, KGD4, KIF1B, KMO, KYAT3, LARS2, LDHA, LDHAL6B, LDHD, LIAS, LIPT1, LONP1, LRPPRC, LRRK2, LYRM2, MAOA, MAOB, MAP3K5, MAPK9, MCCC1, MCCC2, MCEE, MDH1, MDH2, ME1, ME2, ME3, MECR, MFN1, MFN2, MIPEP, MLYCD, MMUT, MOCS1, MPG, MPST, MPV17, MRM3, MRPL1, MRPL11, MRPL13, MRPL14, MRPL15, MRPL16, MRPL17, MRPL18, MRPL19, MRPL2, MRPL21, MRPL22, MRPL24, MRPL27, MRPL28, MRPL3, MRPL30, MRPL34, MRPL35, MRPL36, MRPL39, MRPL4, MRPL40, MRPL42, MRPL44, MRPL47, MRPL48, MRPL49, MRPL58, MRPL9, MRPS10, MRPS11, MRPS12, MRPS14, MRPS15, MRPS16, MRPS18A, MRPS18C, MRPS2, MRPS25, MRPS27, MRPS28, MRPS30, MRPS31, MRPS34, MRPS35, MRPS5, MRPS7, MRPS9, MSRA, MSRB2, MTERF1, MTFMT, MTHFD1, MTHFD1L, MTHFD2, MTHFS, MTIF2, MTO1, MTRR, MTX2, MUTYH, NAGS, NARS1, NARS2, NDUFA1, NDUFA10, NDUFA2, NDUFA5, NDUFA6, NDUFA8, NDUFA9, NDUFAB1, NDUFAF1, NDUFB1, NDUFB10, NDUFB11, NDUFB2, NDUFB3, NDUFB4, NDUFB5, NDUFB6, NDUFB7, NDUFB8, NDUFB9, NDUFC1, NDUFC2, NDUFS1, NDUFS2, NDUFS4, NDUFS5, NDUFS6, NDUFS7, NDUFS8, NDUFV1, NDUFV2, NDUFV3, NIPSNAP2, NNT, NPHP3, NPHS1, NTHL1, NUDT1, OAS1, OAS2, OAT, OGDH, OGDHL, OGG1, OPA1, OTC, OXA1L, OXCT1, OXSM, PANK1, PANK2, PARK7, PARL, PARS2, PC, PCCA, PCCB, PCK2, PDHA1, PDHA2, PDHB, PDHX, PDK1, PDK2, PDK3, PDK4, PDPR, PECR, PHB1, PINK1, PITRM1, PM20D1, PMAIP1, PMPCA, PMPCB, PNKD, PNPT1, POLG, POLN, POLQ, POLRMT, PPA1, PPA2, PPIA, PPIF, PPOX, PPP1CC, PRDX1, PRDX2, PRDX3, PRDX5, PRDX6, PRKAR2B, PRODH, PTGES2, PTPMT1, PTRH2, PUS1, PYCR1, QDPR, QRSL1, RAF1, RARS2, RNASEL, RPL11, RPL12, RPL23, RPL3, RPL8, RPS13, RPS14, RPS16, RPS23, RPSA, RPUSD1, RPUSD2, RPUSD3, RPUSD4, RSAD1, SARDH, SARS1, SARS2, SCO1, SCP2, SDHA, SDHAF2, SDHB, SDHC, SDR39U1, SDS, SEC11C, SGTA, SH3GLB1, SHMT1, SHMT2, SLC12A1, SLC12A4, SLC12A7, SLC19A2, SLC25A1, SLC25A10, SLC25A11, SLC25A13, SLC25A14, SLC25A15, SLC25A19, SLC25A2, SLC25A22, SLC25A24, SLC25A3, SLC25A32, SLC25A36, SLC25A4, SLC25A43, SLC25A5, SLC25A6, SLC7A1, SLC7A10, SLC7A13, SLC7A14, SLC7A2, SLC7A3, SLC7A5, SOD1, SPAST, SPG7, SRR, SSBP1, STAR, STARD3, STARD5, STARD7, SUCLA2, SUCLG1, SUCLG2, SUOX, SUPV3L1, SURF1, TAFAZZIN, TAMM41, TARS1, TARS2, TAT, TCP1, TFAM, TGDS, THNSL1, TIMM10, TIMM10B, TIMM13, TIMM17A, TIMM17B, TIMM44, TIMM8A, TIMM8B, TIMM9, TK2, TMEM91, TMLHE, TNNT3, TOMM20, TOMM22, TOMM34, TOMM40, TOMM7, TP53, TP53I3, TPH2, TRAP1, TRIT1, TRMT1, TRNT1, TSFM, TSPO, TST, TUFM, TUSC2, TWNK, TXN, TXN2, TXNRD3, TYMP, UBR5, UCP1, UCP2, UCP3, UNG, UQCR10, UQCR11, UQCRB, UQCRC1, UQCRC2, UQCRFS1, UQCRH, UQCRQ, UROS, VDAC2, VDAC3, VWA8, WARS1, WARS2, WFS1, WWOX, YARS2, YME1L1
Column: pcbi.1000374.s011.xls-TableS7-ENSEMBL-GENE
Caption: of 85.8% (139 out of 162 DG) based on the correctly classified DG ( **Table S8**)  695 mitochondrial genes including newly predicted disease candidate genes.(0.20 MB XLS)  Click here for additional data file

Genes (171): AASS, ABAT, ABCB7, ABCD1, ACADL, ACADM, ACADS, ACADSB, ACADVL, ACAT1, ACSL4, ACSL6, AGXT, ALAS2, ALDH18A1, ALDH2, ALDH4A1, ALDH5A1, ALDH6A1, AMACR, AMT, ATP7B, ATPAF2, AUH, BAX, BCKDHA, BCKDHB, BCL2, BCS1L, CASP8, CLN3, COX10, COX15, CPOX, CPS1, CPT1A, CPT2, CYB5A, CYB5R3, CYBA, CYBB, CYP11A1, CYP11B1, CYP11B2, CYP27A1, CYP27B1, DBT, DGUOK, DLAT, DLD, DLST, DMGDH, DMPK, DNAJC19, ETFA, ETFB, ETFDH, ETHE1, FECH, FH, FXN, GATM, GCDH, GCK, GCSH, GDAP1, GFM1, GK, GLDC, GLUD1, GPD2, HADH, HADHA, HADHB, HK1, HLCS, HMGCL, HMGCS2, HSD17B10, HSD3B2, HSPD1, HTRA2, HTT, IVD, KIF1B, LRPPRC, LRRK2, MAOA, MCCC1, MCCC2, ME2, MFN2, MLYCD, MMAA, MMAB, MMUT, MPV17, MRPS16, MTCP1, MTHFD1, MTRR, NAGS, NDUFAF2, NDUFS1, NDUFS2, NDUFS3, NDUFS4, NDUFS6, NDUFS7, NDUFS8, NDUFV1, NDUFV2, OAT, OGDH, OGG1, OPA1, OPA3, OTC, OXCT1, PANK2, PARK7, PARL, PC, PCCA, PCCB, PCK2, PDHA1, PDHB, PDHX, PHB1, PINK1, POLG, POLG2, PPOX, PRODH, PUS1, RNASEL, SCO1, SCO2, SDHA, SDHB, SDHC, SDHD, SLC19A2, SLC25A13, SLC25A15, SLC25A16, SLC25A19, SLC25A20, SLC25A22, SLC25A4, SOD1, SPAST, SPG7, STAR, SUCLA2, SUOX, SURF1, TAT, TIMM8A, TK2, TP53, TWNK, UCP1, UCP2, UCP3, UNG, UQCRB, UROS, WFS1, WWOX
Column: pcbi.1000374.s007.xls-TableS4-GENE-A_NAME; pcbi.1000374.s007.xls-TableS4-GENE-B_NAME; pcbi.1000374.s004.xls-TableS1-GENE_SYMBOL; pcbi.1000374.s006.xls-TableS3-GENE_NAME
Caption: (LR) for gene functional interactions [34], and for which we had predicted QPA ( **Table S4**)  27,938 QPA of disease gene pairs incl. 1,928 pairs with QPA and LR(3.78 MB XLS)  Click here for additional data file

Genes (171): AASS, ABAT, ABCB7, ABCD1, ACADL, ACADM, ACADS, ACADSB, ACADVL, ACAT1, ACSL4, ACSL6, AGXT, ALAS2, ALDH18A1, ALDH2, ALDH4A1, ALDH5A1, ALDH6A1, AMT, ATP7B, ATPAF2, AUH, BAX, BCKDHB, BCL2, BCS1L, C1QTNF3, CASP8, CLN3, CMC4, COX10, COX15, CPOX, CPS1, CPT1A, CPT2, CYB5A, CYB5R3, CYBA, CYBB, CYP11A1, CYP11B1, CYP11B2, CYP27A1, CYP27B1, DBT, DGUOK, DLAT, DLD, DLST, DMGDH, DMPK, DNAJC19, ETFA, ETFB, ETFDH, ETHE1, FECH, FH, FXN, GATM, GCDH, GCK, GCSH, GDAP1, GFM1, GK, GLDC, GLUD1, GPD2, HADH, HADHA, HADHB, HK1, HLCS, HMGCL, HMGCS2, HSD17B10, HSD3B2, HSPD1, HTRA2, HTT, IVD, KIF1B, LRPPRC, LRRK2, MAOA, MCCC1, MCCC2, ME2, MFN2, MLYCD, MMAA, MMAB, MMUT, MPV17, MRPS16, MTHFD1, MTRR, NAGS, NDUFAF2, NDUFS1, NDUFS2, NDUFS4, NDUFS6, NDUFS7, NDUFS8, NDUFV1, NDUFV2, OAT, OGDH, OGG1, OPA1, OPA3, OTC, OXCT1, PANK2, PARK7, PARL, PC, PCCA, PCCB, PCK2, PDHA1, PDHB, PDHX, PHB1, PINK1, POLG, PPOX, PRODH, PTPMT1, PUS1, RNASEL, SCO1, SDHA, SDHB, SDHC, SDHD, SLC19A2, SLC25A13, SLC25A15, SLC25A16, SLC25A19, SLC25A20, SLC25A22, SLC25A4, SOD1, SPAST, SPG7, STAR, SUCLA2, SUOX, SURF1, TAFAZZIN, TAT, TIMM8A, TK2, TMEM91, TP53, TWNK, TYMP, UCP1, UCP2, UCP3, UNG, UQCRB, UROS, WFS1, WWOX
Column: pcbi.1000374.s007.xls-TableS4-GENE-A_ENSEMBL; pcbi.1000374.s007.xls-TableS4-GENE-B_ENSEMBL; pcbi.1000374.s004.xls-TableS1-ENSEMBL; pcbi.1000374.s006.xls-TableS3-GENE_ENSEMBL

Paper: PMC2668170
